Paper: PMC9522521
Gene lists read by software from the paper's tables and supplementary files (Rummagene). Names were converted to human gene symbols, whatever the organism studied; row order is not kept.

Column: fphar-13-946811.nxml--Gene_symbol
Caption: Numerous histone deacetyltransferases are examined in studies to achieve favorable effects (**Table 3**)  Classification, formal names and aliases of HDACsHDAC1HDAC2HDAC3HDAC4HDAC5HDAC6HDAC7HDAC8HDAC9HDAC10HDAC11SIRT1SIRT2SIRT3SIRT4SIRT5SIRT6SIRT7ASH1LATAD2ATAD2BBAZ1ABAZ1BBAZ2ABAZ2BBPTFBRD1BRD2BRD3BRD4BRDTBRD7BRD8BRD9BRPF1BRPF3BRWD1PHIPBRWD3CECR2KIAA2026KMT2APBRM1SMARCA2SMARCA4SP100SP110SP140SP140LTRIM24TRIM28TRIM33TRIM66ZMYND8ZMYND11
Genes (55): ASH1L, ATAD2, ATAD2B, BAZ1A, BAZ1B, BAZ2A, BAZ2B, BPTF, BRD1, BRD10, BRD2, BRD3, BRD4, BRD7, BRD8, BRD9, BRDT, BRPF1, BRPF3, BRWD1, BRWD3, CECR2, HDAC1, HDAC10, HDAC11, HDAC2, HDAC3, HDAC4, HDAC5, HDAC6, HDAC7, HDAC8, HDAC9, KMT2A, PBRM1, PHIP, SIRT1, SIRT2, SIRT3, SIRT4, SIRT5, SIRT6, SIRT7, SMARCA2, SMARCA4, SP100, SP110, SP140, SP140L, TRIM24, TRIM28, TRIM33, TRIM66, ZMYND11, ZMYND8
